Gene lists read by software from the paper's tables and supplementary files (Rummagene). Names were converted to human gene symbols, whatever the organism studied; row order is not kept.

Genes (6): BAG6, C6orf47, CLIC1, GPANK1, MSH5, PRB3
Column: fnut-07-00134.nxml--Code_for_hybrids
Caption: of the square by 80% for environments, 1.33%, and 18.68% for GE (Tables 4, **5**)  Multi location trial (MLT) conducted in Kharif 2016 and 2017G1G2G3G4G5G6G7G8G9

Paper: PMC7591750
